Paper: PMC10697849
Source: Rummagene, which extracts columns of genes from supplementary tables. Genes are given as human symbols even where the study used another organism, and not in the table's order.

Column: main.nxml--Gene_symbol
Caption: These include 23 upregulated and 39 downregulated proteins induced by trigonelline (Fig. 2A and **Table 1**)  Summary of proteins with significantly altered levels in MDCK cells induced by trigonellineHSPE1YWHAHPSMD1RPS12RPS28RPS29RPS4RPS8RPS9RPL19RPL35ACTG1ACTR2ARPC4SLC25A6ACTN1ANXA2ANXA7ASNSNARS1ATP5F1AACLYBZW1CDC42CNDP2MCM5MCM6EIF3IKHSRPGPIRANHNRNPFHNRNPLHNRNPA2B1HK2LMNB1MATR3TIMM13MYH9NDUFA13NONOSCP2PPIBPTRH2PUF60DDX17PSME3PSMA2PSMB6PRMT1PBDC1SEC23BPTMARDXRAB1BALDH1A1RUVBL1SNRPFSDHAVAT1TRIM28TMED9
Genes (62): ACLY, ACTG1, ACTN1, ACTR2, ALDH1A1, ANXA2, ANXA7, ARPC4, ASNS, ATP5F1A, BZW1, CDC42, CNDP2, DDX17, EIF3I, GPI, HK2, HNRNPA2B1, HNRNPF, HNRNPL, HSPE1, KHSRP, LMNB1, MATR3, MCM5, MCM6, MYH9, NARS1, NDUFA13, NONO, PBDC1, PPIB, PRMT1, PSMA2, PSMB6, PSMD1, PSME3, PTMA, PTRH2, PUF60, RAB1B, RAN, RDX, RPL19, RPL35, RPS12, RPS28, RPS29, RPS4X, RPS8, RPS9, RUVBL1, SCP2, SDHA, SEC23B, SLC25A6, SNRPF, TIMM13, TMED9, TRIM28, VAT1, YWHAH
